Paper: PMC13637905
Source: Rummagene, which extracts columns of genes from supplementary tables. Genes are given as human symbols even where the study used another organism, and not in the table's order.

Column: pone.0359940.s005.xlsx-targets_of_BPA-FIBA
Genes (393): ABCA1 ACACA ACACB ACOT1 ACOT2 ACOT7 ACOT9 ACOX1 ACOX3 ACSS2 ADORA3 ADRA2A ADRA2B ADRA2C AFG2A AHSG ALDOA ALOX12 ALOX15 ALOX5 AP2A1 APBA1 APOA1 AR ARAF ARFGEF1 ARFGEF2 ARSA ASF1A ATG4A ATM ATR AURKA AURKAIP1 AURKB AURKC BCL2 BCL2L1 BCL7A BIRC2 BPHL BRAF BRCC3 BRD4 BRSK2 C1R C1S CA2 CA4 CAND1 CCKAR CCKBR CCNA1 CCNA2 CCNH CDC7 CDK1 CDK17 CDK2 CDK7 CHD9 CHRM1 CHRM3 CHUK CKS1B CNDP2 CNGA1 CNTD1 COASY COL4A5 COX15 CRBN CRYAA CSTA CTRB1 CTRB2 CTRC CTRL CTSA CUL1 CUL2 CUL4A CXCL8 CXCR1 CXCR2 CYB5A CYP19A1 DAO DBF4 DDB1 DDR1 DHX9 DKC1 DNPEP DYRK1A EDAR EDNRA EDNRB EEF1A1 EFNA1 EGR1 EIF3A EPHA1 EPHA2 EPHA3 EPHA4 EPHA5 EPHA6 EPHA7 EPHA8 EPHB1 EPHB2 EPHB3 EPHB4 EPHB6 ERAP1 ERAP2 ESR1 ESR2 ESRRG F13A1 FABP4 FLNA GABRA1 GABRB2 GABRB3 GABRG2 GAR1 GPRC5A GRIA1 GRIA2 GRIA3 GRIA4 GRN HACD3 HBG1 HELLS HEXA HEXB HGF HIBCH HK1 HLA-A HNF4A HNF4G HNRNPU HOXC6 HSPA8 HSPA9 HTR2B HTR6 HTRA1 ICAM1 IFNA1 IFNA2 IFNA4 IFNA5 IFNA6 IFNA7 IFNA8 IGF2 IKBKB IKBKG IL12B IL1R1 IL23A INHBA INO80 INS ITPKA KCNA1 KCNA2 KCNA3 KCNA4 KCNA5 KCNA6 KCNA7 KCNB1 KCNB2 KCNC1 KCNC2 KCNC3 KCNC4 KCND1 KCND2 KCND3 KCNF1 KCNG1 KCNG2 KCNG3 KCNG4 KCNH1 KCNH2 KCNH3 KCNH4 KCNH5 KCNH6 KCNH7 KCNH8 KCNQ1 KCNQ2 KCNQ3 KCNQ4 KCNQ5 KCNS1 KCNS2 KCNS3 KCNV1 KCNV2 KIF4A KLRC1 KLRK1 LAMA1 LAMA2 LAMA3 LAMA4 LAMA5 LAMB1 LAMB2 LAMB3 LAMB4 LAMC1 LAMC2 LAMC3 LAMP1 LCK LDHA LEPR LMNA LTA4H MANBA MAP2 MAPT MASP2 MCHR2 MDM2 MEP1A MEP1B MICA MMP1 MMP13 MMP14 MMP2 MMP3 MMP8 MMP9 MOGS MRE11 MT-ATP6 MYH6 MYH7 MYH7B MYH9 MYL3 MYL4 NAA10 NCS1 NDC80 NDUFAF1 NEK1 NEK10 NEK11 NEK2 NEK3 NEK4 NEK5 NEK6 NEK7 NEK8 NEK9 NHP2 NME1 NME2 NOP10 NOS3 NPR1 NPR2 NPR3 NR1I2 NR4A1 NR4A2 NR4A3 NR5A2 NR6A1 NRP1 NRP2 NTRK1 NTRK2 NTRK3 OLR1 OSGEP OTUD5 PABPC1 PABPC4 PAIP1 PAN3 PARN PDE1A PDE1B PDE1C PDE2A PDE3A PDE3B PDE4A PDE4B PDE4C PDE4D PDE5A PDE6A PDE6B PDE6C PDE6D PDE7A PDE7B PDE8A PDE8B PDE9A PDGFA PDS5A PDYN PEF1 PHPT1 PLAT PLAUR PLEC POLH POLR2A POLR3A PON1 PON2 PPIA PRDX1 PSD PTGS1 PTGS2 RAD51 RAE1 RAF1 RALA RBX1 RGMA RHOA RIC8A RO60 RORA RORC RPA1 RPS4X RPS6KA3 RXRA SEPTIN9 SET SHBG SHC1 SKP1 SKP2 SLC1A4 SLC33A1 SLC6A2 SLC6A3 SLC6A4 SNRPA SPECC1L SRD5A1 SRD5A2 SSU72 STIP1 STT3A TACR2 TAF1A TAOK3 TBCA TBXAS1 TCEA1 TENT4A TENT4B TET1 TFAM THRB TNF TP53 TPM3 TPX2 TRAPPC14 TRPA1 UBE4A VAPA VEGFA VHL XIAP XPA YIF1A YIPF5

Column: pone.0359940.s005.xlsx-targets_of_depression-SLC6A4
Genes (310): AARS2 ABCA13 ABCB1 ACAD9 ACE ACKR1 ADCY1 ADGRB3 ADH1B ADH1C ADIPOQ ADRA1A ADRA2A ADRA2C ADRB2 ADRB3 AIM2 AMACR ANK3 AP3B1 APOE APP ATP1A2 AVPR2 BAG1 BDKRB1 BDNF BPNT1 BRAF BSN C9orf72 CACNA1A CACNA1C CACNG6 CALCA CAMK2B CASP3 CASR CAV3 CD247 CEP85L CHCHD2 CHI3L1 CHRM2 CHRM5 CHRNA2 CHRNA7 CHRNB2 CHRNG CISD2 CLCC1 CLOCK CLRN1 CNR1 COL11A1 COLEC10 COLEC11 COMT CPLX2 CPOX CREB1 CREBBP CRH CRHR1 CRHR2 CRP CSF1R CYP1A2 CYP2B6 CYP2C19 CYP2C9 CYP2D6 CYP3A4 CYP3A5 DCTN1 DISC1 DPYSL2 DRD1 DRD2 DRD3 DRD4 DTNBP1 DUSP1 EDNRA EFHC1 EIF2B4 ELP1 ENAM ENPP1 EPOR ESR1 ESR2 EXT1 FAAH FAM20C FGFR1 FKBP5 FLT4 FMO3 FMR1 FXN FXR1 G3BP1 GABRA1 GABRA2 GABRB2 GABRD GABRG2 GABRG3 GAS1 GBA1 GDAP2 GFAP GGCX GJA5 GNB3 GRIA1 GRIA2 GRID2 GRIK4 GRIN1 GRIN2B GRIP2 GRM1 GRM2 GRM4 GRM7 GSK3B HCAR2 HCRT HCRTR1 HCRTR2 HDAC4 HLA-A HLA-B HLA-DQA1 HLA-DQB1 HLA-DRB1 HPCA HRH1 HSD11B1 HSPA1A HTR1A HTR1B HTR1D HTR1E HTR2A HTR2B HTR2C HTR4 HTR7 HTT IARS1 IDO1 IFNA2 IFNG IGF1 IL10 IL1B IL6 IL6R INS ITPR1 KCND3 KCNJ10 KIF17 LAMB1 LEP LRRC7 LRRTM1 LRRTM2 MAOA MAOB MAPK14 MAPT MASP1 MC4R MCCC2 MCHR1 MECP2 MMACHC MSL2 MSTO1 MTHFR MTNR1A MTOR MUC1 MYL3 NCDN NIT1 NOTCH2 NOTCH3 NPY NPY5R NR1H2 NR1H3 NR3C1 NR3C2 NRN1 NTRK2 OPLAH OPRD1 OPRK1 OPRL1 OPRM1 OXT OXTR P2RX7 PCDHAC2 PCLO PDE11A PDE4A PDE4B PDE4D PDGFRB PER2 PER3 PHOX2B PIK3R1 PINK1 PLCD1 PLEKHM2 PNPT1 POLG POMC PPP1R17 PPP2R2B PPP3R1 PPT1 PRDX1 PRICKLE2 PRKCZ PRL PRSS56 PSEN1 PSEN2 PTEN PTPA PTRHD1 RAB32 RAD21 RAP1A RELN RIMS1 RP1L1 RRM2B RUNX2 S100A10 SCN1A SDHA SDHB SERPINA1 SGCE SIGMAR1 SLC18A2 SLC20A2 SLC25A4 SLC2A1 SLC6A2 SLC6A3 SLC6A4 SMPD4 SNCA SNCB SOD1 SPAST STXBP1 SYN2 TAAR1 TACR1 TACR2 TACR3 TAP1 TARDBP TAS2R16 TBC1D7 TBL1XR1 TBP TDO2 TET3 TGFB1 TH THAP1 TNF TNNC1 TP63 TPH1 TPH2 TREX1 TRNT1 TRPA1 TRPC4 TRPC5 TRPV3 TRRAP TSPO TUG1 TWNK TYMP UQCRC1 USH2A VEGFA VPS13A WARS2 WFS1 WNT10A WNT8A XBP1 XPR1 ZEB2

Column: pone.0359940.s005.xlsx-targets_of_BPA-depression-NTRK2
Genes (28): ADRA2A ADRA2C BRAF EDNRA ESR1 ESR2 GABRA1 GABRB2 GABRG2 GRIA1 GRIA2 HTR2B IFNA2 INS KCND3 LAMB1 MAPT MYL3 PDE4A PDE4B PDE4D PRDX1 SLC6A2 SLC6A3 SLC6A4 TACR2 TRPA1 VEGFA

Column: pone.0359940.s006.xlsx-Table_S4_All-target_Docking-Unnamed_1
Genes (29): ADRA2A ADRA2C BRAF COL18A1 EDNRA ESR1 ESR2 GABRA1 GABRB2 GABRG2 GRIA1 GRIA2 HTR2B IFNA2 INS KCND3 LAMB1 MAPT MYL3 NTRK2 PDE4A PDE4B PDE4D PRDX1 SLC6A2 SLC6A3 SLC6A4 TACR2 TRPA1

Column: pone.0359940.s007.xlsx-Table_S5_Grid_Box_Parameters-Unnamed_1
Genes (6): ESR1 GRIA1 INS LYZ NTRK2 SLC6A4

Column: pone.0359940.s008.xlsx-Docking_Control_Validation-Unnamed_1; pone.0359940.s009.xlsx-Table_S7_RMSF_Annotation-Supplementary_Table_S7_RMSF_peak_regions_mapped_to_functional_domains_and_binding_pocket_residues_for_the_five_hub_protein_BPA_complexes; pone.0359940.s010.xlsx-Summary-MM-GBSA_Binding_Free_Energy_Summary_All_Five_Hub_Protein_BPA_Complexes
Genes (5): ESR1 GRIA1 INS NTRK2 SLC6A4
